Source: Rummagene, which extracts columns of genes from supplementary tables. Genes are given as human symbols even where the study used another organism, and not in the table's order.

Genes (32): ADA, AIRE, AK2, CD247, CD3D, CD3E, CORO1A, CYBB, CYBC1, DCLRE1C, IFNG, IFNGR1, IFNGR2, IKBKG, IL12RB1, IL12RB2, IL23R, IL7R, IRF8, ISG15, JAK1, LAT, LIG4, NCF1, NCF2, NCF4, NHEJ1, PRKDC, PTPRC, RAC2, RORC, TYK2
Column: jof-09-00149.nxml--Inborn_Error_of_Immunity
Caption: genetic and immunologic investigations. The IEI discussed in this review is summarized in the **Table 1**  The IEI discussed in this review are summarizedTRAF3IP2AIRESTAT3/Dominant-negative mutationsPulmonary aspergillosisCARD9Invasive CandidiasisCYBBCYBAARCD40LGCryptococcusGATA2IL17FIL17RAIL17RCJNK1IL12BTDEFDefect in production or response to IFN-γAD or ARADXLIL2RGJAK3AD/GOFSTAT1/GOF

Genes (15): AIRE, AR, CARD9, CD40LG, CYBA, CYBB, GATA2, IL12B, IL17F, IL17RA, IL17RC, IL2RG, JAK3, MAPK8, TRAF3IP2
Column: jof-09-00149.nxml--Gene

Paper: PMC9964687
